Gene lists read by software from the paper's tables and supplementary files (Rummagene). Names were converted to human gene symbols, whatever the organism studied; row order is not kept.

Genes (8): ATP13A2, ABCB6, LIPT1, GLS, DAXX, CDKN2A, DLAT, STEAP4
Column: tcr-13-10-5473.nxml-Table_1-GS

Paper: PMC11543060
